Source: Rummagene, which extracts columns of genes from supplementary tables. Genes are given as human symbols even where the study used another organism, and not in the table's order.

Genes (19): C3 MCAM HLA-DPA1 C7 HLA-DRB1 ACTA2 MYH11 CXCL14 CXCL12 HLA-DRA CD74 IGFBP6 CXCL1 CFD PDGFA MYLK PDGFRA HLA-DRB5 FBLN1
Column: 41598_2025_91036_MOESM2_ESM.pdf-0-Gene

Paper: PMC11868481
